Paper: PMC10244172
Source: Rummagene, which extracts columns of genes from supplementary tables. Genes are given as human symbols even where the study used another organism, and not in the table's order.

Column: 41375_2023_1885_MOESM1_ESM.pdf-0-Target
Caption: Detailed description of additional methods is included in the **Supplementary Material**  Supplemental material
Genes (10): CD19 CD27 CD274 CD4 CD47 CD70 CD8A NECTIN2 PVR TIGIT

Column: 41375_2023_1885_MOESM1_ESM.pdf-1-LN
Caption: Detailed description of additional methods is included in the **Supplementary Material**  Supplemental material
Genes (17): ANLN ASPM AURKA AURKB BID BUB1 BUB1B CCL22 CDC20 CDC25A CDC45 CDC6 CDCA3 CDCA5 CDCA8 CDK1 CDKN3

Column: 41375_2023_1885_MOESM1_ESM.pdf-1-CENPA
Caption: Detailed description of additional methods is included in the **Supplementary Material**  Supplemental material
Genes (18): CENPE CENPF CENPM CEP55 CLSPN CTNNAL1 DLGAP5 DTL E2F8 ESCO2 ESPL1 EXO1 FEN1 FOXM1 HJURP IPCEF1 KIF14 RUMY1

Column: 41375_2023_1885_MOESM1_ESM.pdf-1-KIF20A
Caption: Detailed description of additional methods is included in the **Supplementary Material**  Supplemental material
Genes (18): KIF23 KIF2C KIFC1 LTBP1 MCM10 MELK MKI67 MND1 MRPS14 NCAPG NCAPG2 NCAPH NEIL3 NEK2 NEURL1B NLRP3 NME1 NUF2

Column: 41375_2023_1885_MOESM1_ESM.pdf-1-PBK
Caption: Detailed description of additional methods is included in the **Supplementary Material**  Supplemental material
Genes (15): PLK4 POLQ PTPN7 RRM2 SIRPA SKA3 SMC2 SPAG5 TOP2A TOX TPX2 TYMS UBE2C UBE2T UHRF1

Column: 41375_2023_1885_MOESM1_ESM.pdf-2-MRPS14
Caption: Detailed description of additional methods is included in the **Supplementary Material**  Supplemental material
Genes (15): NCAPG NCAPG2 NCAPH NEIL3 NEK2 NEURL1B NLRP3 NME1 NUF2 ODC1 PCNA POLD2 PPIA PPM1G PRDX4

Column: 41375_2023_1885_MOESM1_ESM.pdf-2-TOP2A
Caption: Detailed description of additional methods is included in the **Supplementary Material**  Supplemental material
Genes (10): SET SF3B3 SLC25A3 SNRPB2 TOX TPX2 TYMS UBE2C UBE2T UHRF1

Column: 41375_2023_1885_MOESM1_ESM.pdf-2-Unnamed_1
Caption: Detailed description of additional methods is included in the **Supplementary Material**  Supplemental material
Genes (11): BCL2A1 CCL3 CCL4 DUSP2 EBI3 ID2 IL12B LTA NFKBIE RGS1 TNF

Column: 41375_2023_1885_MOESM1_ESM.pdf-3-SEMA4B
Caption: Detailed description of additional methods is included in the **Supplementary Material**  Supplemental material
Genes (6): CCT3 CDC20 CDC45 HNRNPR HSPD1 UCKL1

Column: 41375_2023_1885_MOESM1_ESM.pdf-3-Unnamed_0
Caption: Detailed description of additional methods is included in the **Supplementary Material**  Supplemental material
Genes (5): PSMA1 PSMA2 PSMA4 PSMA6 PSMA7

Column: 41375_2023_1885_MOESM1_ESM.pdf-3-Unnamed_1
Caption: Detailed description of additional methods is included in the **Supplementary Material**  Supplemental material
Genes (5): SNRPD2 SNRPG SRM SRSF2 SRSF3

Column: 41375_2023_1885_MOESM1_ESM.pdf-3-Unnamed_2
Caption: Detailed description of additional methods is included in the **Supplementary Material**  Supplemental material
Genes (6): ANXA4 BACC1 CABLES1 CCDC28B CFLAR DOK5
